Source: Rummagene, which extracts columns of genes from supplementary tables. Genes are given as human symbols even where the study used another organism, and not in the table's order.

Genes (2168): AAAS, AAR2, ABCA2, ABCC4, ABCC5, ABHD12, ABHD13, ABHD17A, ABHD2, ABHD4, ABITRAM, ABLIM3, ABTB1, ACAA1, ACAT1, ACBD4, ACBD5, ACIN1, ACOT7, ACOX1, ACP1, ACP2, ACTR10, ACTR1B, ACVR2B, ADAM15, ADAMTS6, ADCK2, ADCY2, ADGRA3, ADGRG2, ADH5, ADIPOR1, ADNP, ADPRS, ADSS2, AEBP2, AFAP1, AFMID, AGAP6, AGO4, AGPAT3, AGTRAP, AHCYL1, AHNAK, AKAP11, AKR1B1, AKR7A2, AKT2, ALCAM, ALDH1B1, ALDH2, ALDH3A2, ALDH7A1, ALDOC, ALG13, ALG3, ALG5, ALKAL1, ALKBH2, AMOTL1, AMPD2, ANAPC10, ANGEL2, ANGPTL2, ANGPTL6, ANK2, ANKRD12, ANKRD13D, ANKRD16, ANKRD26, ANKRD35, ANKRD36, ANKRD36B, ANKRD36C, ANKRD65, ANO4, ANP32E, ANTKMT, ANXA1, ANXA2, AP1S2, AP3S1, AP4B1, AP4M1, APEX1, APIP, APOBEC3C, APOL3, APRT, AQP1, AR, ARAP1, ARCN1, AREG, ARF3, ARF5, ARFIP2, ARHGAP20, ARHGAP24, ARHGDIB, ARID2, ARID5A, ARL1, ARL16, ARL5A, ARMC10, ARMCX3, ARMH3, ARPC1B, ARPC2, ARPC3, ARRDC3, ARSA, ARSB, ARSD, ASB13, ASB6, ASB8, ASF1A, ASH1L, ASPN, ASPSCR1, ASS1, ATF7IP, ATG10, ATG3, ATG4B, ATL3, ATP1B1, ATP2C1, ATP5F1B, ATP5F1C, ATP5MC2, ATP5MG, ATP6V0A1, ATP6V0E1, ATP6V1C1, ATP9A, ATPAF1, ATPAF2, ATXN10, ATXN7, ATXN7L1, AUH, AUP1, AUTS2, AVPI1, AZIN2, B2M, B4GALT2, BAG1, BAG2, BASP1, BAZ2B, BBIP1, BBS10, BBS4, BCAP31, BCAS2, BCAT2, BCHE, BCKDK, BCL2, BCL2L13, BCL6, BCL7A, BCL7C, BCL9, BCR, BECN1, BEND5, BEND7, BET1L, BEX2, BGN, BHLHE40, BICD1, BICRAL, BIN1, BIRC3, BLOC1S1, BLOC1S2, BLVRA, BNC2, BNIP1, BNIP3, BOC, BOD1L1, BOK, BOLA1, BORCS7, BPGM, BPTF, BRAT1, BRD3OS, BRINP3, BRK1, BSDC1, BTBD10, BTBD19, BTN3A2, BUD23, BZW2, C11orf24, C11orf68, C12orf43, C14orf132, C15orf40, C16orf89, C19orf12, C1QTNF7, C1orf174, C1orf52, C22orf39, C2CD2, C2orf76, C8orf82, CACNA2D1, CACNB2, CACNB3, CADM3, CADPS, CADPS2, CALCOCO1, CALCOCO2, CALHM5, CALM1, CAMK1D, CAMKK2, CAMTA1, CAPN1, CAPZB, CARD16, CARD19, CASK, CASP1, CASP2, CASP4, CASR, CATSPER2, CBX1, CBY1, CC2D1A, CCBE1, CCDC12, CCDC124, CCDC127, CCDC14, CCDC142, CCDC146, CCDC186, CCDC25, CCDC50, CCDC59, CCDC6, CCDC66, CCDC68, CCDC71, CCDC91, CCM2, CCN2, CCNB1IP1, CCND1, CCND3, CCNDBP1, CCNQ, CCPG1, CCS, CCSER2, CCT2, CCZ1B, CD164, CD200, CD2BP2, CD320, CD34, CD58, CD74, CD82, CD9, CD99L2, CDC123, CDC34, CDC37, CDC42EP1, CDC5L, CDCA3, CDCA4, CDK10, CDK16, CDK2AP1, CDK5RAP1, CDK5RAP2, CDK6, CDO1, CENPT, CENPV, CEP164, CEP295, CEP63, CEP83, CEP95, CETN2, CFAP20, CFAP36, CFH, CFLAR, CGGBP1, CGNL1, CGRRF1, CHCHD3, CHD7, CHIC2, CHM, CHMP1A, CHMP6, CHST12, CHST14, CIAO2A, CIAO2B, CIAPIN1, CIB1, CIBAR1, CIMAP1C, CINP, CIRBP, CKS1B, CLASP1, CLASP2, CLCC1, CLCF1, CLCN3, CLEC2B, CLEC2D, CLK3, CLK4, CLNS1A, CLPB, CLPP, CLPTM1, CLU, CMTM3, CNKSR3, CNN3, CNOT1, CNOT10, CNOT2, CNOT6L, CNPY4, CNTRL, COA1, COA6, COASY, COG1, COG7, COL12A1, COL15A1, COL16A1, COL1A1, COL1A2, COL24A1, COL27A1, COL3A1, COL8A1, COMMD1, COMMD5, COMMD9, COMP, COPB2, COPRS, COPS7A, COPS8, COPZ1, COQ5, COQ9, COTL1, COX19, COX4I1, COX5A, CPEB4, CPSF6, CREB3, CREB5, CREBRF, CRELD1, CRIPT, CRLS1, CRTC2, CRYAB, CSGALNACT1, CSGALNACT2, CSNK1G3, CSNK2A2, CSTB, CSTPP1, CTDNEP1, CTHRC1, CTSB, CTSK, CUEDC2, CUTC, CWC15, CXCL14, CXCL16, CXXC4, CXXC5, CYB5B, CYB5D2, CYB5R1, CYB5R2, CYP4V2, CYSLTR1, DAAM1, DAP, DAPK2, DAPK3, DARS1, DBN1, DBNL, DBP, DCAF1, DCAF13, DCAKD, DCHS1, DCLK2, DCTD, DCTN1, DCUN1D5, DDB2, DDHD2, DDIT3, DDX42, DDX46, DDX49, DDX56, DECR1, DEDD, DEK, DENND10, DENND1A, DENND3, DERA, DERL2, DGCR6L, DGUOK, DHCR7, DHDDS, DHRS7, DHX30, DHX35, DHX8, DIAPH2, DIRAS3, DISP1, DKK3, DLG1, DLG3, DMAC2, DNAJA2, DNAJB11, DNAJB12, DNAJC1, DNAJC13, DNAJC2, DNAJC21, DNAJC30, DNAJC4, DNAJC8, DNAJC9, DNAL4, DNALI1, DNASE2, DNM1, DNMT1, DNMT3A, DNPH1, DOCK10, DOK1, DOLK, DONSON, DPCD, DPF2, DPH7, DPM1, DPM2, DPP6, DPP8, DPT, DPY30, DPYSL3, DRG2, DTD1, DTNBP1, DTWD1, DUSP10, DUSP12, DUSP3, DUSP6, DYM, DYNC1LI1, DYNC1LI2, DYNC2H1, DYNC2I2, DYNC2LI1, DYNLRB1, DYRK1A, DYRK2, E2F4, EAPP, EBPL, ECD, ECHDC1, ECHS1, ECI1, ECI2, ECM2, ECSIT, EDEM1, EEF1A1, EEF1AKMT1, EEF1AKMT3, EEF2, EEIG2, EFCAB14, EFCC1, EFHC1, EFTUD2, EHMT1, EID2, EIF2AK4, EIF2B3, EIF2S2, EIF2S3, EIF3F, EIF3H, EIF3I, EIF3L, EIF3M, EIF4B, EIF4E2, EIF4G1, EIF5A, EIF5A2, EIF6, ELK3, ELMOD3, ELOF1, ELOVL1, ELP5, ELP6, EMG1, EML1, EML3, EMP3, EMSY, ENC1, ENG, ENO1, ENOSF1, ENOX2, ENPP2, ENSA, ENTPD1, ENTREP1, EOLA1, EPB41L1, EPC1, EPDR1, EPHA4, EPHB2, EPHX1, EPHX2, EPRS1, EPS15, ERAP1, ERC1, ERCC2, ERG, ERGIC2, ERGIC3, ERI3, ERLIN2, ERO1B, ERP29, ERRFI1, ESCO1, ESD, ESYT1, ETFA, ETFB, ETFBKMT, ETV1, ETV6, EVL, EXOC3, EXOC6B, EXOSC2, EXOSC3, EXOSC7, EXOSC8, EXPH5, EYA2, EYA4, EZH1, F2R, FADS1, FADS2, FAH, FAHD2A, FAHD2B, FAIM, FAM107B, FAM114A1, FAM114A2, FAM162A, FAM171B, FAM180A, FAM193A, FAM216A, FAM219B, FAM220A, FAM229B, FAM234A, FAM32A, FAM3A, FAM53C, FANCC, FANCL, FARSA, FAS, FASTK, FASTKD4, FAT4, FAXDC2, FBXL12, FBXL7, FBXO32, FBXO42, FBXO7, FBXW5, FCHO2, FDPS, FGF13, FGF14, FGF18, FHIP1B, FHIP2A, FHIP2B, FHL1, FHL2, FHL3, FIBP, FILIP1L, FIP1L1, FJX1, FKBP10, FKBP11, FKBP14, FKBP3, FKBP7, FLRT2, FLRT3, FLYWCH1, FMNL2, FMOD, FMR1, FN1, FN3KRP, FNDC1, FNDC3A, FNDC4, FNTA, FOCAD, FOXD2, FOXF2, FOXP1, FOXP2, FTL, FTO, FTSJ1, FUCA1, FUCA2, FUNDC2, FURIN, FUZ, FXYD5, FXYD6, FYCO1, G6PC3, G6PD, GAB1, GAB2, GABARAPL2, GABPA, GADD45B, GAL3ST4, GALK1, GALK2, GALM, GALNS, GALNT10, GALNT18, GALNT5, GAPDH, GARNL3, GART, GAS2L1, GATA5, GATB, GATD3, GBF1, GBP2, GBP4, GEM, GEMIN7, GEMIN8, GET3, GFM1, GFRA1, GGA2, GHDC, GID8, GIGYF2, GINM1, GIPC1, GIT2, GJA1, GLB1, GLB1L, GLG1, GLI2, GLI3, GLIPR1, GLRB, GLRX2, GLRX3, GLRX5, GM2A, GMPPA, GNAI1, GNAS, GNB5, GNG2, GNL2, GNPAT, GNPDA2, GNPTG, GOLGA7, GOLM2, GOSR2, GOT1, GOT2, GPAA1, GPATCH1, GPATCH11, GPC1, GPHRB, GPKOW, GPN1, GPN2, GPR107, GPR108, GPR137B, GPR155, GPS1, GPX4, GPX7, GPX8, GRB2, GREM2, GRHPR, GRIA3, GRIPAP1, GRK2, GRPEL1, GSE1, GSTA4, GSTM5, GTF2B, GTF2IRD2B, GTF3C2, GTF3C6, GUCD1, GULP1, H1-4, H2AZ1, H2AZ2, H2BC12, H3-3A, H4C9, HADH, HADHB, HAS2, HCFC2, HDAC4, HDAC6, HDGFL2, HDHD3, HDHD5, HEATR4, HEBP1, HEXA, HGS, HIBCH, HIF1AN, HIKESHI, HILPDA, HIVEP1, HLA-C, HLA-DRA, HLF, HLX, HMCES, HMCN1, HMCN2, HMG20A, HMG20B, HMGB1, HMGB2, HMGCL, HMGN1, HMGN2, HMGXB4, HNMT, HNRNPA1, HNRNPC, HOOK2, HOXB2, HOXB5, HOXB6, HPCAL1, HPS1, HPS4, HPSE2, HR, HS1BP3, HS3ST3A1, HS3ST3B1, HSBP1, HSD11B1, HSPA4, HTATSF1, HTRA1, HVCN1, HYAL2, IBA57, IDH1, IDUA, IFI44, IFIT5, IFNGR2, IFT27, IFT43, IFT46, IFT52, IFTAP, IGBP1, IK, IKZF5, IL13RA1, IL15RA, IL17D, IL32, IL6R, ILF2, ILF3, ILKAP, IMMP1L, IMMP2L, IMP3, IMP4, IMPDH2, ING3, ING4, INHBA, INO80, INO80C, INTS11, IRF2BP1, IRF2BP2, IRGQ, IRS1, ISCU, ISY1, ITFG1, ITGA10, ITGA11, ITGA2, ITGA9, ITGB1BP1, ITGBL1, ITPA, ITSN1, IVD, JAM2, JCAD, JMJD4, JMJD6, JMJD8, JMY, JPT1, JUP, KANSL2, KARS1, KAZALD1, KCNA3, KCNT2, KCTD10, KCTD12, KCTD5, KDELR2, KDM5A, KHSRP, KIAA0232, KIAA0753, KIF16B, KIF22, KIF3A, KLF15, KLF6, KLHDC3, KLHDC4, KLHL20, KLHL36, KMT2A, KMT2C, KMT2E, KRABD4, KRABD5, KRI1, KRIT1, KRR1, KRTCAP2, L3MBTL2, LACTB, LAGE3, LAMA2, LAMP5, LAMTOR3, LANCL2, LARP4B, LARP6, LAYN, LCA5, LCMT1, LDB1, LDLRAD4, LDOC1, LGALS3, LGALS8, LGR6, LIPT1, LMCD1, LNP1, LOC102724594, LOXL1, LOXL2, LPIN2, LRIF1, LRP10, LRP4, LRRC14, LRRC28, LRRC37B, LRRC42, LRRC47, LRRC75A, LRRK1, LSM1, LSM10, LTAP1, LTBP1, LTBP2, LTBP3, LTV1, LUC7L3, LUZP2, LXN, LYNX1, LYRM4, LYSMD2, LZIC, LZTS2, MACROD1, MACROH2A2, MAD1L1, MAD2L1BP, MAD2L2, MAFG, MAGED1, MAGEF1, MAGI2, MAGOHB, MAIP1, MAML2, MAN1A2, MAN1B1, MAN1C1, MAP1LC3B2, MAP2K2, MAP2K3, MAP2K4, MAP3K6, MAP4K3, MAP4K5, MAPK10, MAPK8, MAPKAP1, MARK1, MARK3, MASP1, MAST3, MAU2, MBD1, MBTPS1, MCM5, MCM7, MCRS1, MCU, MDFI, MDH1, MDK, MDM4, MECOM, MECR, MED10, MED13, MED21, MED28, MED29, MED4, MED8, MEF2A, MEGF9, MET, METAP2, METTL16, METTL22, METTL23, METTL3, METTL5, METTL8, MFAP2, MGA, MGME1, MGMT, MGRN1, MGST2, MICU1, MID2, MIDEAS, MIEF1, MINDY1, MIPEP, MIPOL1, MIS18A, MIS18BP1, MITF, MLF1, MLH1, MLLT3, MMAB, MMP14, MMP2, MMS22L, MMUT, MNS1, MON2, MORC4, MORF4L1, MOSPD3, MPC2, MPDU1, MPHOSPH10, MPI, MPLKIP, MPST, MPZL1, MRAS, MRE11, MRFAP1, MRGBP, MRPL10, MRPL15, MRPL16, MRPL18, MRPL2, MRPL21, MRPL22, MRPL24, MRPL28, MRPL40, MRPL48, MRPL49, MRPL9, MRPS11, MRPS16, MRPS17, MRPS18A, MRPS21, MRPS23, MRPS26, MRPS27, MRPS30, MRPS33, MRPS6, MRPS7, MRPS9, MSANTD3, MSH6, MSL2, MSL3, MSRB1, MTCL2, MTERF3, MTF2, MTFMT, MTG2, MTMR4, MTR, MTSS2, MTURN, MTUS1, MTX1, MUC12, MUTYH, MXRA5, MYADM, MYL6B, MYNN, MYO15B, MYO1D, MYOCD, MYOZ3, N4BP1, N4BP2L1, NAA10, NAA15, NAA50, NAA60, NAAA, NAALADL1, NAB2, NABP2, NADK, NADSYN1, NAGA, NALCN, NAT14, NBPF1, NBPF10, NBPF11, NBPF12, NBPF9, NCAM1, NCLN, NCS1, NDFIP1, NDFIP2, NDNF, NDUFA10, NDUFA13, NDUFAF3, NDUFB10, NDUFB5, NDUFS3, NDUFV3, NECAP2, NEDD9, NEK1, NEK6, NENF, NFATC1, NFATC2, NFATC2IP, NFE2L1, NFIC, NFIX, NFKB1, NFKBIE, NFS1, NFYB, NFYC, NHERF1, NINJ1, NISCH, NIT1, NIT2, NKAPD1, NKIRAS2, NME6, NMNAT1, NMRK1, NMT1, NNMT, NNT, NOA1, NOCT, NOG, NOL10, NOL8, NOL9, NOP53, NOSIP, NOTUM, NOVA1, NPC1, NPC2, NPIPB3, NPM1, NPNT, NPRL3, NR2F1, NR4A1, NRBP1, NREP, NRIP2, NRSN2, NSA2, NSD1, NSDHL, NSMAF, NSMCE1, NSMCE2, NSMCE4A, NSUN5, NSUN6, NT5C3B, NTM, NTN1, NUBP1, NUDC, NUDCD2, NUDCD3, NUDT19, NUDT7, NUDT8, NUDT9, NUP35, NUP54, NUP85, NUP93, NXN, OARD1, OAZ1, OBSCN, OCEL1, OFD1, OGFOD1, OGFOD3, OGFR, OLA1, OLFM1, OSBPL9, OSER1, OSGEP, OXA1L, P2RX7, P4HA1, P4HA2, P4HB, PACRGL, PACS2, PAF1, PAFAH1B3, PAICS, PAK3, PAM, PAMR1, PANK2, PAPLN, PAPOLA, PAPPA, PAPPA2, PARD3, PARL, PARP1, PARP4, PARP9, PARVB, PBX3, PCBD1, PCBP1, PCBP4, PCCB, PCDHB11, PCDHB4, PCF11, PCGF6, PCID2, PCMTD1, PCNA, PCSK1N, PDCD10, PDCD11, PDCD6, PDCL, PDE4DIP, PDE7B, PDE8A, PDGFC, PDGFRA, PDGFRL, PDHA1, PDIA5, PDK2, PDK3, PDLIM1, PDLIM3, PDLIM4, PDLIM7, PDPN, PDS5B, PDXK, PDZRN3, PEF1, PEPD, PER2, PER3, PEX11B, PEX16, PEX2, PFDN1, PFDN5, PFKM, PGD, PGK1, PGM1, PGPEP1, PHACTR2, PHACTR4, PHB2, PHETA2, PHF10, PHF19, PHF21A, PHF3, PHGDH, PHLDA3, PHYH, PHYHD1, PI4KA, PIAS2, PIAS4, PID1, PIEZO2, PIGC, PIGF, PIGH, PIGP, PIGQ, PIGS, PIK3IP1, PIK3R4, PIKFYVE, PIM2, PITPNA, PJA1, PKIG, PKM, PKNOX1, PLAAT4, PLAGL1, PLCG1, PLEKHA4, PLEKHA5, PLEKHG1, PLEKHG4, PLEKHM3, PLEKHO1, PLK3, PLOD2, PLP2, PLPP1, PLPP5, PLSCR4, PLXNA2, PLXNB2, PLXNC1, PMEPA1, PMF1, PMM2, PMPCA, PNISR, PNPLA2, PODNL1, POFUT4, POGLUT3, POLD2, POLI, POLR1E, POLR2C, POLR2G, POLR2H, POLR3C, POMT2, POP7, POSTN, PPA1, PPARGC1A, PPCS, PPIC, PPIE, PPIL3, PPIP5K2, PPM1D, PPP1CA, PPP1R2, PPP1R21, PPP1R35, PPP2CB, PPP2R1B, PPP2R2D, PPP2R3C, PPP2R5A, PPP4C, PPP4R2, PPT1, PPTC7, PQBP1, PRADC1, PRDM6, PRDX2, PRDX3, PRDX4, PRELID1, PRELP, PRKAA1, PRKAG1, PRKCSH, PRKD1, PRKD3, PRMT2, PRMT3, PRMT5, PRPF40A, PRPF6, PRPS2, PRPSAP2, PRRC1, PRRC2C, PRRX2, PRUNE1, PRUNE2, PRXL2A, PSD3, PSMA4, PSMA5, PSMA6, PSMB4, PSMC1, PSMC6, PSMD13, PSMD4, PSMD5, PSMD7, PSME3IP1, PSMF1, PSMG3, PSTPIP1, PTGER1, PTGFRN, PTGR1, PTK7, PTPDC1, PTPN11, PTPN12, PTPN13, PTPN2, PTPN3, PTPRA, PTPRF, PUS3, PWP1, PXDN, PXMP4, PYGL, PYM1, PYURF, QDPR, QPRT, RAB11A, RAB11B, RAB2B, RAB31, RAB32, RAB34, RAB36, RAB4A, RAB5C, RABAC1, RABEP1, RABEPK, RABIF, RABL6, RAC1, RACK1, RAD50, RAE1, RALB, RANBP1, RANBP3, RANBP9, RARRES1, RARS1, RASA2, RASL11B, RASSF8, RAVER1, RBBP5, RBFA, RBL2, RBM14, RBM15B, RBM18, RBM23, RBM42, RBM7, RBPJ, RBSN, RCAN1, RCE1, RCHY1, RCL1, RCN2, RCN3, RCOR3, REM1, REPIN1, REST, RFT1, RFX2, RFX5, RGS1, RHNO1, RICTOR, RILPL1, RIN2, RIPK2, RMND5A, RNASEH2B, RNASET2, RNF10, RNF103, RNF130, RNF135, RNF167, RNF168, RNF24, RNF25, RNF26, RNF41, RNF8, RNPEP, RNPS1, ROBO1, ROBO2, ROR1, RPA1, RPA2, RPA3, RPAIN, RPAP2, RPF1, RPL10, RPL10A, RPL12, RPL13A, RPL14, RPL15, RPL18A, RPL22L1, RPL26, RPL26L1, RPL3, RPL39L, RPL4, RPL5, RPL7, RPL7L1, RPL9, RPRD2, RPS15A, RPS2, RPS3, RPS3A, RPS4X, RPS6, RPS6KA2, RPS7, RPSA, RPUSD3, RRP1, RRP36, RRP8, RSF1, RSL1D1, RSRC2, RTCA, RTKN, RTL6, RUNX1, RUNX2, RUSF1, RWDD2B, RXYLT1, S100A10, S100A13, S100A16, S1PR3, SAFB2, SAMD11, SAMM50, SAP130, SAP18, SAP30, SAP30BP, SART3, SAT2, SC5D, SCAF4, SCARA3, SCARF2, SCCPDH, SCMH1, SCUBE1, SDF2, SDHA, SDHAF1, SDHB, SDHC, SDR39U1, SEC11A, SEC13, SEC22A, SEC23IP, SEC24C, SELENOT, SEMA3C, SEMA3E, SEPHS2, SEPTIN6, SERPINE1, SERPINE2, SERPINI1, SERTAD2, SERTAD3, SET, SETD2, SETD3, SETD4, SETD7, SFXN3, SFXN4, SGCB, SGCD, SGPL1, SGSH, SH3D19, SH3RF3, SHARPIN, SHC1, SHFL, SHISA5, SHKBP1, SIDT2, SIL1, SIN3A, SIN3B, SIPA1L1, SIRAL2, SIRT1, SKIC8, SKIDA1, SLC10A3, SLC16A2, SLC16A4, SLC22A17, SLC23A2, SLC24A3, SLC25A11, SLC25A3, SLC25A44, SLC25A5, SLC29A3, SLC2A4RG, SLC2A8, SLC30A9, SLC35A4, SLC35B1, SLC35B2, SLC35E1, SLC35E2B, SLC35H1, SLC37A1, SLC39A11, SLC39A9, SLC3A2, SLC41A3, SLC49A4, SLC50A1, SLC66A3, SLC6A9, SLFN11, SLFN12, SLFN13, SLFN5, SLITRK6, SMAD3, SMARCAD1, SMARCC2, SMARCD3, SMC5, SMCHD1, SMIM26, SMIM29, SMIM7, SMIM8, SMPD1, SMPD4, SMTNL2, SMUG1, SMURF2, SMYD3, SNAP29, SNAPC5, SNAPIN, SNED1, SNRNP25, SNRPB, SNTB2, SNW1, SNX17, SNX19, SNX21, SNX3, SNX4, SNX7, SNX8, SOCS1, SOD1, SORD, SOX15, SOX4, SOX5, SP110, SPAG7, SPATA20, SPATA2L, SPATS2, SPDYA, SPDYE3, SPG7, SPIN2B, SPON2, SPPL3, SPRING1, SPRYD4, SPSB1, SPTAN1, SPTLC1, SRA1, SREK1, SRGN, SRM, SRP14, SRP72, SRR, SRRM1, SRRT, SRSF3, SS18, SSBP1, SSH2, SSH3, SSR2, ST3GAL4, ST6GALNAC4, STAG2, STAMBPL1, STARD10, STAT1, STAU2, STEAP1, STEEP1, STK11, STK17A, STK25, STK3, STK4, STMN1, STMN3, STON1, STRN, STX10, STX12, STX18, STX8, STXBP6, SUCLG1, SUCLG2, SUGP1, SUGT1, SULF2, SUMO1, SUPT5H, SWI5, SYDE2, SYNDIG1, SYNE1, SYT11, SZT2, TACC2, TAF11, TAF8, TAGLN2, TALDO1, TANGO2, TARS1, TATDN1, TBC1D15, TBC1D17, TBC1D23, TBC1D24, TBCC, TBCD, TBL1X, TBP, TBX3, TBX4, TCEA1, TCEA2, TCEAL9, TCF12, TCF25, TCF3, TCF7L2, TCOF1, TCP11L1, TCTA, TCTN1, TCTN2, TECPR2, TECR, TEF, TENM4, TENT2, TERF1, TERF2, TES, TET1, TEX261, TEX264, TFB1M, TFDP1, TFIP11, TGFBI, TGFBR1, TGFBR3, TGS1, THAP3, THAP7, THBD, THBS2, THEM4, THOC2, THOC3, THOC6, THOC7, THOP1, THRB, THUMPD2, THY1, THYN1, TIMM17A, TIMM9, TIMP2, TLCD3A, TLE4, TLN2, TM2D1, TM7SF3, TMA16, TMED1, TMEM100, TMEM116, TMEM126A, TMEM127, TMEM14A, TMEM150A, TMEM161B, TMEM179B, TMEM184B, TMEM184C, TMEM185A, TMEM185B, TMEM203, TMEM216, TMEM230, TMEM243, TMEM25, TMEM250, TMEM260, TMEM39B, TMEM43, TMEM54, TMEM59, TMEM60, TMEM80, TMEM9, TMEM98, TMEM9B, TMOD1, TMX4, TNC, TNFAIP1, TNFRSF19, TNFSF12, TNFSF13, TNIK, TNIP1, TNKS2, TOE1, TOR1A, TOR1B, TP53BP1, TP53INP1, TPD52L1, TPI1, TPR, TPRA1, TRABD2B, TRAFD1, TRAP1, TRAPPC11, TRAPPC12, TRAPPC2L, TRERF1, TRIL, TRIM21, TRIM28, TRIM3, TRIM33, TRIM44, TRIM47, TRIM8, TRIP6, TRMT1L, TRMT2A, TRMT61A, TRPS1, TRPT1, TRUB2, TSC22D1, TSC22D3, TSFM, TSG101, TSHZ2, TSHZ3, TSLIG3C, TSLP, TSPAN15, TSPAN2, TSPAN3, TSPAN31, TSPAN6, TSPAN7, TSPAN8, TSPYL4, TSR2, TSR3, TSSC4, TSTD2, TTC19, TTC3, TTC39C, TTC5, TTC7B, TTC9, TTF1, TTL, TTLL3, TTLL5, TUBA1A, TUBB2A, TUBD1, TUBE1, TUBGCP2, TULP3, TUSC1, TWF2, TWIST2, TXLNG, TXNDC11, TXNDC12, TXNDC16, TXNL1, TYK2, TYMP, TYRP1, TYSND1, TYW5, U2SURP, UACA, UBAP2, UBAP2L, UBASH3B, UBE2B, UBE2E3, UBE2G1, UBE2I, UBE2J2, UBE2L6, UBE2Q1, UBE2Q2, UBE2S, UBE2Z, UBE3B, UBE4A, UBIAD1, UBL4A, UBL7, UBOX5, UBR1, UBR5, UBTF, UBXN2A, UBXN2B, UBXN7, UCK1, UCKL1, UFD1, UFL1, ULK1, UMPS, UNC119, UNC13B, UNC50, UNG, UPF1, UPF3B, UQCRC2, USE1, USF2, USP14, USP18, USP19, USP28, USP4, USP46, UTP4, VCAM1, VCAN, VDAC1, VDAC2, VGLL4, VHL, VIM, VIPR1, VIRMA, VMA22, VPS26B, VPS33A, VPS35, VPS36, VPS45, VPS4A, VPS4B, VPS51, VPS72, VRK3, VSNL1, VSTM4, VTA1, VWA1, VWA5A, WASHC2A, WASHC3, WBP1L, WDFY3, WDR13, WDR18, WDR19, WDR37, WDR59, WDR6, WDR82, WDR91, WDSUB1, WFS1, WHAMM, WIF1, WNT5A, WTIP, XAF1, XPA, XRCC4, XRCC5, YAE1, YIF1A, YIPF3, YJU2, YY1AP1, ZBED3, ZBED5, ZBTB11, ZCCHC14, ZCCHC7, ZCCHC9, ZCRB1, ZDHHC16, ZDHHC24, ZDHHC7, ZEB1, ZFAND2A, ZFAND2B, ZFR, ZFX, ZFYVE1, ZFYVE21, ZMAT5, ZMIZ1, ZMYND11, ZMYND19, ZMYND8, ZNF141, ZNF148, ZNF181, ZNF217, ZNF226, ZNF264, ZNF286A, ZNF292, ZNF326, ZNF347, ZNF350, ZNF430, ZNF512, ZNF516, ZNF521, ZNF524, ZNF526, ZNF529, ZNF557, ZNF568, ZNF575, ZNF581, ZNF585A, ZNF641, ZNF644, ZNF677, ZNF706, ZNF766, ZNF771, ZNF786, ZNF814, ZNF827, ZNF830, ZNF862, ZNF91, ZNG1B, ZNG1F, ZNHIT6, ZNRD2, ZSCAN30, ZXDC, ZYX
Column: NIHMS1624031-supplement-1624031_Supp_Tab4.xlsx-Cluster_27_SS2-Myofibroblast
Caption: SCN7A and glutamate receptor GRIA1 suggest alveolar fibroblasts are excitable cells with glutamatergic input (**Supplementary Table 4**)

Genes (404): ACAT1, ACTA2, ACTB, ACTG2, ACTN1, ACTR10, ADAM19, ADAMTS1, ADAMTS6, ADAMTS8, ADSS2, AEBP1, AKAP1, ALDH1B1, ALDOA, ALDOC, ALKAL1, ANAPC7, ANGPTL1, ANGPTL2, ANO1, AOPEP, AQP1, ARHGEF2, ARID5A, ARL4A, ARL6IP5, ARMCX1, ASB2, ASPN, ATP1A2, ATP1B1, ATP5F1A, ATP5F1C, ATP5MC2, ATP5MC3, ATP5MK, ATP5PO, ATP6V1H, ATPAF1, AVPI1, BAG2, BCHE, BDNF, BEX2, BLVRB, BMPER, BOC, BRINP3, BTC, BTG2, C16orf89, C3orf70, CACNB2, CADM3, CALCOCO2, CAPRIN1, CCDC106, CCDC85B, CCN2, CD151, CD200, CD82, CD9, CDC42EP3, CDH2, CES1, CFL2, CHLSN, CHMP1B, CIRBP, CKB, CLCF1, CLDN1, CLIC4, CLU, CNN1, CNN3, CNTFR, COL15A1, COL16A1, COL23A1, COMMD3, CORO1C, COX5B, COX6C, COX7B, COX7C, COX8A, COXFA4, CPQ, CREB5, CRELD1, CRIP2, CRISPLD1, CRY2, CRYAB, CSRNP1, CSRP1, CST3, CST5, CTSB, CXXC5, CYSLTR1, DAPK3, DBN1, DDAH2, DDIT3, DES, DIRAS3, DIXDC1, DKK3, DSTN, DUSP2, DUSP26, DYNC2LI1, EGR1, EIF3K, EIF4A2, EIF5A, ENO2, ENTPD1, ERG28, ESD, ESYT2, ETFB, FAH, FAM13C, FAM162A, FBXO32, FDPS, FGF14, FGF18, FH, FHL1, FILIP1L, FKBP3, FLNA, FMNL2, FNBP1, FNDC1, FNTA, FOXP1, FSTL3, FUCA1, GABARAPL2, GADD45A, GADD45B, GADD45G, GALNT18, GAPDH, GATA5, GBP2, GEM, GFRA1, GLIPR1, GNG2, GOLIM4, GOT2, GPR155, GREM2, H2AZ1, HBEGF, HEBP1, HERC2, HHIP, HIF1A, HOPX, HOXB6, HPSE2, HSPB1, HSPB3, HSPB7, HSPB8, HYI, ID2, IGF1, IL13RA1, IL21R, ILK, IRAG1, IRS1, ISM1, ITGA10, ITGA5, ITPRIP, IVNS1ABP, KCNMA1, KCNMB1, KLF10, KLF6, LDAF1, LDLRAD4, LDOC1, LEFTY2, LGR6, LHFPL2, LMNA, LMOD1, LNP1, LOXL1, LPP, LRIG1, LRP5, LTBP1, LTBP3, LUZP2, LXN, MAGED2, MANBAL, MAPK1IP1L, MAPKAP1, MASP1, MAST4, MBNL1, MDH1, MEIS1, MET, MMUT, MRPL49, MRPL54, MRPL55, MRPS6, MSRB2, MT1X, MTA1, MTARC1, MTMR11, MXI1, MYEF2, MYH11, MYL6, MYLK, MYOCD, MZT2B, NAAA, NAT14, NCAM1, NDUFA8, NDUFB4, NDUFB6, NDUFB7, NDUFB9, NDUFC2, NDUFS5, NEDD9, NFIC, NIBAN1, NINJ1, NOSIP, NR4A1, NR4A2, NRG1, NSMCE4A, NTN1, NUP93, NUPR1, OSBPL9, P3H2, PAMR1, PBXIP1, PCBD1, PCDH11X, PCDH7, PCGF2, PCSK1N, PDGFC, PDLIM3, PDLIM4, PDLIM7, PDZRN3, PEF1, PER1, PFKM, PGM5, PHGDH, PHLDA3, PIK3IP1, PKD2, PKIG, PKM, PLP2, PLPP1, PLS3, PLSCR4, PLXNA4, PMEPA1, PRDM6, PRDX2, PRDX4, PRELP, PRIMA1, PRKG1, PRNP, PRUNE2, PSTPIP1, PTK7, PYGB, RAB23, RAB32, RAB38, RAMP1, RASD1, RASL12, RCAN1, RFX1, RGS9, RHEB, RHOB, RHOC, RNF216, RNF5, ROBO1, ROR1, RPS21, RTN4, SACK1D, SAMD11, SBDS, SBSPON, SCARA3, SCX, SDHB, SELENOM, SEMA3C, SEMA3D, SEMA3E, SERPINE2, SF3B6, SFTPA1, SGCA, SGCB, SH3BGR, SLC16A9, SLC1A4, SLC25A4, SLITRK6, SLMAP, SLN, SMAD3, SMTN, SNRNP25, SOCS1, SOD1, SPARCL1, SPEG, SSC5D, STARD10, STK38L, STMN1, SUCLA2, SVIL, SYNC, SYNE1, SYNGR2, SYNPO2, TACC2, TAGLN, TBX3, TBXA2R, TCEA3, TCEAL2, TCEAL4, TCIM, TERF1, TEX30, TGFB1I1, TGFBI, TGFBR1, TGFBR3, THSD4, TLE2, TMED4, TMEM14A, TMEM245, TMEM255A, TMEM47, TMOD1, TMUB1, TNC, TNFRSF12A, TP53I13, TSC22D1, TSPAN15, TSPAN18, TSPAN2, TUBA1A, TUBA4A, TUBB2A, TUBB2B, TYRP1, UBAC2, UQCRC1, VAPA, VCAN, VDAC2, VWA1, WEE1, WFS1, WIF1, WNT5A, ZFYVE21, ZNF331, ZNF385D
Column: NIHMS1624031-supplement-1624031_Supp_Tab4.xlsx-Cluster_28-Fibromyocyte
Caption: SCN7A and glutamate receptor GRIA1 suggest alveolar fibroblasts are excitable cells with glutamatergic input (**Supplementary Table 4**)

Genes (470): A2M, ABCA10, ABCA6, ABCA8, ABCA9, ABHD14A, ABI3BP, ABL1, ABL2, ABLIM1, ACKR3, ACKR4, ACVRL1, ADAMTS4, ADD3, ADH1B, ADM, AHI1, AHR, AKAP12, AKR1C1, AKR1C2, AKR1C3, ALDH1A1, ALDH1A3, ALKAL2, AMD1, ANGPTL4, ANK2, ANXA1, ANXA2, AOX1, APOD, APOL1, ARF4, ARID5B, ARL4D, ARRDC3, ATF3, ATP1A1, ATP1B3, B4GALT1, BAG3, BAMBI, BCL3, BDH2, BHLHE40, BICC1, BIRC3, BTG2, BZW1, C16orf89, C1QTNF3, C1R, C1S, C1orf21, C1orf56, C2, C3, C7, CADM3, CCDC71L, CCDC80, CCL11, CCL2, CCN1, CCN5, CCNH, CCNL1, CD14, CD248, CD34, CD44, CD55, CD74, CDC42SE1, CDH11, CDKN1A, CEBPB, CFB, CFD, CFH, CFI, CH25H, CHD1, CHRDL1, CLDN11, CLEC2B, CLEC3B, CLMP, CNTFR, COL1A1, COL1A2, COL3A1, COL6A1, COL6A2, COL6A3, COLEC12, CPE, CPVL, CPXM1, CPXM2, CPZ, CRABP2, CREM, CRISPLD2, CSF1, CSRNP1, CST3, CTSC, CTSF, CTSH, CTSK, CTSL, CXCL12, CXCL14, CXCL2, CXCL3, CYB5D1, CYBRD1, CYCS, CYP1B1, CYP27A1, DAB2, DCLK1, DCN, DDX21, DDX3X, DDX5, DEPP1, DHRS3, DNAJA1, DNAJB1, DNAJB9, DPT, DPYSL3, DUSP1, DYRK3, ECM2, EFEMP1, EGR1, EIF1, EIF1B, EIF4A3, ELL2, ELOC, EMP1, EMP3, EPHX1, ERRFI1, ESYT2, ETF1, F3, FAIM2, FAM133B, FAM3C, FAS, FBLN1, FBLN2, FBLN5, FBN1, FCGRT, FGF7, FGFR1, FGL2, FIBIN, FMO2, FOS, FOSB, FOSL1, FSTL1, FTL, GABARAPL1, GADD45A, GADD45B, GAS1, GAS7, GATA6, GDF10, GFPT2, GLA, GLUL, GNL3, GPC3, GPNMB, GPRC5A, GSN, GSTM5, GTF2B, HAS1, HAS2, HLA-E, HSD3B7, HSP90B1, HSPA1A, HSPA1B, HSPA5, HSPA8, HSPB8, HSPD1, HSPE1, HSPH1, HTRA3, ICAM1, ID2, IER2, IER3, IFI16, IFI27, IFITM1, IFRD1, IGF1, IGFBP4, IGFBP6, IGSF10, IL1R1, IL32, IL33, IL6, IL6ST, IRF1, ISLR, ITM2A, ITPKC, JUN, JUNB, JUND, KCNE4, KDM6B, KLF10, KLF2, KLF4, KLF9, KPNA2, LAMB2, LAMP2, LARP6, LDHA, LEPR, LGALS3, LGALS3BP, LIMA1, LITAF, LMNA, LOX, LOXL1, LRP1, LRRC17, LRRN4CL, LSP1, LTBP4, LUM, LXN, LY6E, MAFB, MAFF, MAP3K8, MARCHF3, MAT2A, MATN2, MCL1, MEDAG, METTL15, MFAP5, MGP, MGST1, MIDN, MLLT11, MMP19, MMP2, MORF4L2, MOXD1, MPZL1, MRC2, MT1A, MT1G, MT1M, MT1X, MT2A, MYC, MYDGF, MYOC, NABP1, NAMPT, NCOA7, NEGR1, NFATC1, NFE2L2, NFIL3, NFKBIA, NFKBIZ, NKD2, NNMT, NOLC1, NOP16, NOP58, NOVA1, NPDC1, NPR1, NR4A1, NR4A2, NR4A3, NRP1, NT5E, NTM, NUCB2, OAF, OGN, OLFML3, OMD, OSR1, OSR2, PAM, PAMR1, PCOLCE, PCOLCE2, PDGFRA, PDGFRL, PDLIM4, PDPN, PER2, PGF, PGM3, PHGDH, PHLDB2, PI16, PID1, PIM1, PLA2G2A, PLAC9, PLAT, PLAU, PLAUR, PLBD1, PLK3, PLPP1, PLPP3, PLSCR1, PLTP, PLXDC2, PNRC1, PODN, PPP1R15A, PPP1R15B, PRCP, PROS1, PRRX1, PTGDS, PTGER4, PTGIS, PTGS2, PTHLH, PTPRS, PTX3, PXDC1, QSOX1, RARRES1, RCAN1, RCN3, RDH10, REL, REXO2, RGMA, RGS10, RGS2, RHOU, RNASE4, RND3, RSPO3, RTN4, RUNX1, S100A10, S100A13, S100A4, S100A6, S1PR2, SAT1, SCARA5, SCN7A, SCPEP1, SDCBP, SELENOP, SEMA3B, SEMA3C, SERPINA3, SERPINE2, SERPINF1, SERPING1, SERTAD1, SFPQ, SFRP1, SFRP2, SFRP4, SGK1, SH3BP5, SKIL, SLC16A7, SLC19A2, SLC1A5, SLC20A1, SLC2A3, SLIT2, SLPI, SMARCA2, SMS, SOCS3, SOD2, SPHK1, SPSB1, SPTBN1, SRPX, SSR3, STAT3, STEAP1, STEAP2, SVEP1, TCN2, TFPI2, TGFBR2, TGIF1, THBS1, THBS2, THY1, TIMP1, TIMP2, TIPARP, TJP2, TMEM176A, TMEM176B, TMEM70, TMSB10, TNFAIP2, TNFAIP3, TNFAIP6, TNFRSF12A, TNFSF13B, TPST1, TRIB1, TSC22D2, TSHZ2, TSKU, TUBA1C, TUBB4B, TUBB6, TWIST2, TXN, TXNRD1, UAP1, UBC, UCHL1, UGDH, USP53, VASN, VAT1, VEGFA, VMP1, VSIR, WSB1, WTAP, XBP1, YBX3, ZC3H12A, ZC3HAV1, ZDHHC9, ZFAND5, ZFP36, ZFP36L1, ZFP36L2, ZNF331, ZNF385A
Column: NIHMS1624031-supplement-1624031_Supp_Tab4.xlsx-Cluster_29-Adventitial_Fibroblast
Caption: SCN7A and glutamate receptor GRIA1 suggest alveolar fibroblasts are excitable cells with glutamatergic input (**Supplementary Table 4**)

Paper: PMC7704697 (part 14 of 30)
